Paper: PMC1415225
Source: Rummagene, which extracts columns of genes from supplementary tables. Genes are given as human symbols even where the study used another organism, and not in the table's order.

Column: gkl027.nxml--Gene_ID
Caption: L1 SD site at position 97 and SA sites of 21 different human genes (**Table 1**)  dbEST examples of L1 SD (97 bp) participating in splicing events with adjacent genic sequenceBNI3PLC14ORF161CYSLTR2DOCK3DSTFLJ10986FLJ22028FLJ30851FLJ39873GABRR1GFM1GUCY1B2IGSF11KRTAP4-10LOC196394MS4A5Myosin 1DPDGFRARGL1STIM1TAF9L
Genes (12): PDGFRA GABRR1 RGL1 DST MS4A5 IGSF11 GFM1 DOCK3 TAF9B CYSLTR2 KRTAP4-1 STIM1
